Paper: PMC3664724
Gene lists read by software from the paper's tables and supplementary files (Rummagene). Names were converted to human gene symbols, whatever the organism studied; row order is not kept.

Column: jbr-27-03-179.nxml--Pathway
Caption: In this review, we summarize most of the reported SNPs in DNA repair genes (**Table 1**)  Commonly reported SNPs in DNA repair genes implicated in head and neck cancerBase excision repairAPE1ADPRTOGG1XRCC1LIG3PCNANucleotide excision repairXPAXPCERCC1ERCC2/XPDERCC4/XPFERCC5/XPGMismatch repairMLH1MSH2MSH6PMS2Double-strand break repairHomologous recombinationXRCC2XRCC3RAD51NBS1Non-homologous end-joiningXRCC4XRCC5XRCC6LIG4Direct reversion repairMGMT
Genes (21): XRCC6, LIG3, XPC, XRCC5, MLH1, LIG4, MSH6, OGG1, ERCC1, APEX1, XRCC1, PCNA, RAD51, XRCC2, XPA, XRCC3, PARP1, MSH2, MGMT, XRCC4, PMS2
